Paper: PMC2099445
Source: Rummagene, which extracts columns of genes from supplementary tables. Genes are given as human symbols even where the study used another organism, and not in the table's order.

Column: 1471-2164-8-357.nxml--Human
Caption: early gonad development, were measured by real-time RT-PCR. These genes all belonged to the 1**3**  Correlation between real-time RT-PCR and DNA microarray dataAMHSTARDMRT1NR5A1APOEBZRPBMP7GDF9INHAGCLVLDRHSPCBGAPDHTFALDOBMAGOHTIMP2TRA2A
Genes (16): ALDOB, AMH, APOE, BMP7, DMRT1, GAPDH, GDF9, HSP90AB1, INHA, MAGOH, NR5A1, STAR, TF, TIMP2, TRA2A, TSPO
